Source: Rummagene, which extracts columns of genes from supplementary tables. Genes are given as human symbols even where the study used another organism, and not in the table's order.

Genes (46): ADORA2A, BTLA, BTNL2, CD160, CD200, CD200R1, CD244, CD27, CD274, CD276, CD28, CD40, CD40LG, CD44, CD48, CD70, CD80, CD86, CTLA4, HAVCR2, HHLA2, ICOS, ICOSLG, IDO1, IDO2, KIR3DL1, LAG3, LAIR1, LGALS9, NRP1, PDCD1, PDCD1LG2, TIGIT, TMIGD2, TNFRSF14, TNFRSF18, TNFRSF25, TNFRSF4, TNFRSF8, TNFRSF9, TNFSF14, TNFSF15, TNFSF18, TNFSF4, TNFSF9, VTCN1
Column: CAM4-12-4882-s002.docx-1-Genes
Caption: (LongGene). Primers for COL3A1 and GAPDH were obtained with reference to PrimerBank (https://pga.mgh.harvard.edu/primerbank/index.html) (Table **S1**)  Table S1‐S3  Click here for additional data file

Genes (10): ADGRG1, ATP9B, BAIAP2, COL3A1, E2F3, ISLR, KCNAB2, LIPG, OSBPL3, SFR1
Column: CAM4-12-4882-s002.docx-2-Genes

Paper: PMC9972170
